Paper: PMC3846724
Gene lists read by software from the paper's tables and supplementary files (Rummagene). Names were converted to human gene symbols, whatever the organism studied; row order is not kept.

Column: pone.0082302.s004.docx-0-Gene_symbol
Caption: on chromosomal regions with infrequent copy number alterations. The primer sequences are shown in **Table S2**  Primers and conditions for quantitative PCR. (DOCX)  Click here for additional data file
Genes (6): ALB, ARHGEF4, GAPDH, KCNA1, RAPGEFL1, TFAP2B
